Paper: PMC9597482
Source: Rummagene, which extracts columns of genes from supplementary tables. Genes are given as human symbols even where the study used another organism, and not in the table's order.

Column: v1.xml-Table_2-Gene
Genes (11): BRCA2, PALB2, TP53, RAD51D, ATM, BRCA1, RAD51C, BARD1, PTEN, NF1, CHEK2

Column: v1.xml-Table_3-Gene
Genes (10): NF1, RAD51D, BRCA2, TP53, BRCA1, BARD1, ATM, RAD51C, CHEK2, PALB2
